Source: Rummagene, which extracts columns of genes from supplementary tables. Genes are given as human symbols even where the study used another organism, and not in the table's order.

Genes (46): DERL2 AMHR2 ZNF200 OXTR PLCH1 OR4M2 PDE11A RBM8A CFTR ITIH5 WT1 DLG1 CCR4 MSL3 CMTM8 MEFV ZNF816 RSPO4 PAX8 CMTM6 ZNF205 ESR1 TIGD7 ZNF263 HNRNPCL1 SNAP29 CMTM7 LRP10 DOCK4 OR1F1 CRTAP TBX6 ZNF277 CNOT10 TMPPE IL32 TRIM71 OR2T2 ZNF75A GALT SHOX GLB1 ZSCAN10 MMP14 ZNF213 NAALADL2
Column: v1.xml-Table_1-A

Genes (24): HOXA10 CFTR MEFV OR1F1 LRP10 CRTAP WNT9B ZNF263 SHOX RARA ZNF200 TMPPE CNOT1 TIGD7 TBX6 PAX2 AMH ZSCAN10 ZNF205 LAMC1 MMP14 TRIM71 WNT4 GALT
Column: v1.xml-Table_2-Gene

Genes (17): WNT4 ZNF263 MMP14 HOXA10 LAMC1 RARA TRIM71 CFTR TBX6 CRTAP LRP10 MEFV AMH ZNF205 WNT9B SHOX CNOT1
Column: v1.xml-Table_3-Gene

Paper: PMC9211441
